Paper: PMC6754974
Source: Rummagene, which extracts columns of genes from supplementary tables. Genes are given as human symbols even where the study used another organism, and not in the table's order.

Column: peerj-07-7602-s004.xlsx-Additional_file_4-Differentially_expressed_mRNAs_in_the_CRC
Caption: expressed in the CRC tissues compared with the adjacent non-tumorous tissues (Files S3 and **S4**)  Differentially expressed mRNAs in the CRC  Click here for additional data file
Genes (2033): A2ML1, AADAC, AADACL2, AARD, ABCA12, ABCA6, ABCA8, ABCA9, ABCB11, ABCB5, ABCG2, ABCG5, ABCG8, ABI3BP, ACADS, ACAN, ACBD7, ACKR1, ACKR2, ACP7, ACSL6, ACSM5, ACTBL2, ACTG2, ACTL6B, ACTL8, ADAM12, ADAM2, ADAM20, ADAM33, ADAMDEC1, ADAMTS12, ADAMTS2, ADAMTS20, ADAMTS6, ADAMTSL1, ADAMTSL3, ADCY2, ADCY5, ADCYAP1R1, ADGRB3, ADGRG4, ADGRL3, ADH1A, ADH1B, ADH1C, ADHFE1, ADRA1A, ADRB3, ADTRP, AFF3, AFP, AGTR1, AGTR2, AGXT2, AHCYL2, AHSG, AICDA, AIRE, AJUBA, AKAP19, AKAP4, AKAP6, AKR1B10, AKR1C4, ALDH3B2, ALDOB, ALKAL1, ALKAL2, ALOXE3, ALPI, ALPP, ALX1, AMBN, AMELX, AMER2, AMH, AMPD1, ANGPTL1, ANGPTL3, ANGPTL5, ANGPTL7, ANK2, ANKRD1, ANKRD13B, ANKRD18B, ANKRD33, ANKRD36C, ANKS1B, ANKUB1, ANLN, ANO5, ANOS1, ANPEP, ANXA10, ANXA8, AOC3, APCDD1, APELA, APLN, APOA1, APOA2, APOA4, APOB, APOBEC3A, APOC3, AQP2, AQP4, AQP5, AQP6, AQP8, AQP9, ARHGAP20, ARHGAP40, ARHGAP44, ARHGEF25, ARID3A, ARL14, ARL4D, ARMC3, ARPP21, ARSH, ASB11, ASB18, ASB2, ASB4, ASB5, ASB9, ASCL2, ASCL5, ASGR1, ASPA, ASPG, ASPHD1, ASTN1, ATAD3C, ATCAY, ATG9B, ATP11A, ATP13A4, ATP1A2, ATP1B2, ATP2B3, ATP2B4, ATP6V0A4, ATP6V0D2, ATP6V1B1, ATP6V1C2, ATP6V1G2, ATRNL1, AUNIP, AVPR1B, AXIN2, AZGP1, B3GALT1, B3GALT5, B3GNT7, B4GALNT2, B4GALNT4, BAALC, BAAT, BANF2, BBOX1, BCAS1, BCHE, BEAN1, BEND4, BEND5, BEST2, BEST3, BEST4, BEX1, BGN, BHLHA9, BHMT2, BIRC7, BLK, BMAL2, BMP3, BMP5, BMP7, BMX, BOLL, BPIFA1, BPIFB1, BPIFB2, BRCA2, BRDT, BRINP3, BRSK2, BTBD16, BTBD18, BTN1A1, BTNL3, BTNL8, C10orf105, C11orf86, C14orf132, C14orf180, C16orf89, C19orf81, C1QTNF7, C1QTNF8, C1QTNF9, C1orf105, C1orf115, C20orf144, C20orf204, C2CD4A, C2CD4B, C5orf46, C6orf15, C7, C8orf74, C8orf88, C9orf50, C9orf57, CA1, CA10, CA12, CA2, CA4, CA5A, CA6, CA7, CA9, CACNG1, CACNG4, CACNG8, CADM2, CADM3, CADPS, CALB1, CALCA, CALCB, CALHM3, CALML3, CALML5, CALY, CAMKV, CAND2, CAP2, CAPN14, CARD14, CARTPT, CASP5, CASQ1, CASQ2, CASR, CATSPERQ, CAVIN2, CBARP, CBLN2, CBX2, CBY2, CCBE1, CCDC148, CCDC150, CCDC152, CCDC187, CCDC190, CCDC198, CCDC68, CCDC69, CCDC78, CCDC83, CCKAR, CCL13, CCL14, CCL19, CCL21, CCL23, CCL26, CCL28, CCL8, CCN4, CCN5, CCN6, CCNO, CCNP, CCR2, CCR8, CD160, CD163L1, CD177, CD200R1L, CD209, CD22, CD300LD, CD300LG, CD36, CD79A, CD79B, CDC20B, CDC25B, CDH10, CDH16, CDH19, CDH3, CDH7, CDHR2, CDHR5, CDKN2A, CDKN2B, CEACAM1, CEACAM20, CEACAM7, CEL, CELA2A, CELA3B, CELF4, CELSR1, CELSR3, CEMIP, CEND1, CEP72, CER1, CES2, CES3, CFAP251, CFAP45, CFAP47, CFAP92, CFD, CFL2, CGB5, CGB7, CGREF1, CHAD, CHAT, CHGA, CHI3L1, CHL1, CHODL, CHP2, CHRDL1, CHRM2, CHRNA6, CHRND, CHRNG, CHST4, CHST5, CHST9, CIDEC, CILP, CILP2, CIMAP2, CIMIP1, CIMIP2C, CITED1, CKMT2, CLCA1, CLCA4, CLCNKB, CLDN1, CLDN10, CLDN11, CLDN14, CLDN16, CLDN18, CLDN2, CLDN23, CLDN6, CLDN8, CLDN9, CLEC10A, CLEC17A, CLEC2A, CLEC3B, CLEC4G, CLEC4M, CLEC5A, CLEC9A, CLIC5, CLPSL1, CLPSL2, CLU, CLVS2, CMA1, CMTM5, CNDP1, CNGA3, CNGB1, CNKSR2, CNN1, CNPY1, CNR1, CNR2, CNTFR, CNTN1, CNTN2, CNTN3, CNTN4, CNTNAP3, COL10A1, COL11A1, COL12A1, COL19A1, COL1A1, COL21A1, COL4A6, COL6A5, COL6A6, COL7A1, COL9A3, COLEC10, COMP, CORIN, CORO2B, COX7B2, COXFA4L2, COXFA4L3, CPA1, CPA4, CPEB1, CPED1, CPM, CPN1, CPNE5, CPNE7, CPNE8, CPO, CPXM2, CR2, CRACD, CRCT1, CREB3L3, CREG2, CRHBP, CRIPTO, CRNN, CRP, CRYAB, CSAG1, CSAG2, CSAG3, CSF2, CSRP1, CST1, CST2, CST4, CST5, CST6, CSTL1, CT45A1, CT45A10, CT55, CT83, CTAG2, CTHRC1, CTNNA3, CTNND2, CTSG, CUBN, CUX2, CWH43, CXCL1, CXCL11, CXCL12, CXCL17, CXCL2, CXCL3, CXCL5, CXCL6, CXCL8, CXCR5, CYBRD1, CYP19A1, CYP26A1, CYP2C18, CYP2D6, CYP2W1, CYP3A4, CYP4B1, CYP4F8, CYP4X1, CYP4Z1, CYS1, CYSRT1, DACH1, DACT3, DAND5, DAO, DAPL1, DAZ1, DBNDD1, DCAF12L2, DCAF4L2, DCDC1, DCLK1, DCSTAMP, DCT, DDIAS, DDN, DDX53, DEFB1, DES, DHRS11, DHRS2, DHRS7C, DHRS9, DIO2, DIRAS2, DISP2, DKK1, DKK4, DLK1, DLL3, DLX3, DLX4, DLX5, DLX6, DMBX1, DMD, DMP1, DMRT1, DMRT3, DMRTA1, DMRTA2, DNAH12, DNAH14, DNAH2, DNAH5, DNAI4, DNAJB5, DNASE1L2, DNASE1L3, DNER, DOK7, DPEP1, DPEP3, DPF3, DPP6, DPT, DRD2, DRD5, DSC3, DSCAML1, DSCC1, DSG1, DSG3, DSG4, DSPP, DUSP15, DUSP26, DUSP4, DUSP9, ECRG4, EDAR, EDN2, EDN3, EFHC2, EGFL6, EGR4, ELANE, ELAVL3, ELAVL4, ELF5, EMILIN3, EML1, EN1, EN2, ENAM, ENC1, ENHO, ENPEP, ENPP6, ENPP7, ENTPD3, ENTPD5, ENTPD8, ENTREP1, EPB41L3, EPGN, EPHA5, EPHA6, EPHA7, EPHA8, EPHX4, EPOP, EPPIN, EPYC, EREG, ERFE, ERICH2, ERP27, ERVMER34-1, ERVV-1, ERVV-2, ERVW-1, ESM1, ETV4, EVA1A, EVX1, EVX2, EYA1, EYA2, F13A1, F2, F5, F7, FABP1, FABP2, FADS6, FAM107A, FAM131C, FAM135B, FAM151A, FAM163A, FAM163B, FAM180B, FAM227A, FAM25A, FAM9A, FANCB, FAP, FBXL22, FBXO2, FBXO40, FBXO41, FCER1A, FCER2, FCGBP, FCRL1, FCRL2, FCRL4, FCRLA, FDCSP, FER1L6, FEV, FEZF1, FEZF2, FGA, FGB, FGF19, FGF20, FGF21, FGF23, FGF3, FGF8, FGFBP2, FGFR2, FGFRL1, FGL1, FGL2, FHL1, FIBCD1, FILIP1, FJX1, FLG2, FLNA, FLNC, FMN2, FMO5, FNDC11, FOLR1, FOLR2, FOSL1, FOXD1, FOXD3, FOXF2, FOXG1, FOXI3, FOXL2, FOXL2NB, FOXP2, FOXQ1, FRMPD2, FRMPD4, FRRS1L, FUT1, FUT9, FXYD1, FXYD4, FXYD5, FXYD6, FZD10, G6PC1, GABRA3, GABRB1, GABRD, GABRE, GABRG2, GABRP, GAD1, GALNT15, GALNT16, GALP, GALR1, GAP43, GAS2, GAST, GATA4, GATA5, GBP7, GBX2, GCG, GCM1, GCNT2, GCNT3, GCNT4, GCSAML, GDF15, GDNF, GDPD2, GDPD3, GDPD5, GFI1B, GFRA1, GFRA2, GFRA3, GFY, GHR, GJA3, GJB4, GJB5, GJB6, GJB7, GJC3, GLDN, GLP2R, GLS2, GLYATL1, GLYATL3, GNAO1, GNG13, GNG3, GNG4, GNG7, GNG8, GNGT1, GOLGA6L2, GOLGA6L7, GOLGA7B, GPAT3, GPER1, GPIHBP1, GPM6A, GPM6B, GPR119, GPR12, GPR143, GPR15, GPR22, GPR3, GPR50, GPR52, GPR87, GPR88, GPRC6A, GPT, GPX3, GREB1L, GREM2, GRHL1, GRHL3, GRIA4, GRIK3, GRIK5, GRIN2A, GRIN2B, GRIN2D, GRK1, GRM4, GRM8, GRP, GRPR, GSC, GSDMA, GSDMC, GSG1L, GSTA1, GSTA2, GSTM5, GSX1, GTF2IRD1, GUCA2A, GUCA2B, GZMB, H1-1, H1-3, H1-4, H1-5, H2AC12, H2AC14, H2AC16, H2AC17, H2AC20, H2AC21, H2AC4, H2AC7, H2BC11, H2BC13, H2BC14, H2BC17, H2BC18, H2BC26, H2BC3, H2BC9, H3C1, H3C11, H3C12, H3C13, H3C2, H3C3, H3C4, H3C7, H4C1, H4C13, H4C2, H4C3, H4C4, H4C5, H4C6, HABP2, HAGHL, HAND1, HAND2, HAPLN1, HBA2, HBB, HBE1, HBQ1, HBZ, HCAR1, HCAR2, HCAR3, HCN1, HCRT, HEPACAM, HEPACAM2, HEPHL1, HES7, HGFAC, HHLA2, HIF3A, HILPDA, HLF, HMCN2, HMGCLL1, HMGCS2, HOGA1, HOMER1, HOXB8, HOXC11, HOXC12, HOXC13, HOXD1, HPGD, HPGDS, HPN, HPSE2, HRCT1, HRK, HS3ST4, HS3ST6, HS6ST2, HSD11B2, HSD17B2, HSD3B2, HSF4, HSPB3, HSPB6, HSPB7, HSPB8, HTR1D, HTR2C, HTR3A, HTR3C, HTR3E, HTR4, HTR7, IBSP, ID1, IFITM5, IFNE, IFNK, IGF2, IGF2BP1, IGF2BP3, IGFBP1, IGFL1, IGFL2, IGFL3, IGFL4, IGFN1, IGSF10, IGSF11, IL11, IL17A, IL17C, IL17F, IL1A, IL1RN, IL23A, IL36B, IL36G, IL36RN, IL6R, INA, INHA, INHBA, INHBB, INS, INSL4, INSL5, INSYN2B, IQANK1, IRAG2, IRF4, IRX2, IRX3, IRX4, IRX5, IRX6, ISM2, ISX, ITGBL1, ITIH6, ITLN1, ITM2A, ITM2C, IVL, IZUMO1, IZUMO2, JAM2, JCHAIN, JPH2, JPH4, KCNA1, KCNA10, KCNA3, KCNA5, KCNB1, KCNE2, KCNG3, KCNH4, KCNH8, KCNJ13, KCNJ15, KCNJ16, KCNK3, KCNK9, KCNMA1, KCNMB1, KCNN3, KCNV2, KCTD16, KCTD8, KHDRBS2, KIAA0408, KIAA1549, KIAA1549L, KIAA2012, KIF1A, KIF26B, KIF5A, KIF5C, KISS1, KISS1R, KLB, KLC3, KLF4, KLHL34, KLHL35, KLK10, KLK11, KLK12, KLK5, KLK6, KLK7, KLK8, KLRG2, KREMEN2, KRT1, KRT13, KRT14, KRT16, KRT17, KRT20, KRT222, KRT23, KRT24, KRT3, KRT31, KRT32, KRT34, KRT35, KRT37, KRT38, KRT4, KRT40, KRT5, KRT6A, KRT6B, KRT6C, KRT7, KRT74, KRT75, KRT78, KRT80, KRT83, KRT84, KRT9, KRTAP1-1, KRTAP13-2, KRTAP3-1, KRTAP3-2, KRTAP3-3, KRTAP4-6, KRTAP5-1, KRTAP5-4, KY, LAIR2, LAMA1, LARGE2, LCE1E, LCE3D, LCN1, LCN10, LCN12, LCN15, LCN2, LCN6, LDB3, LDHD, LEF1, LEMD1, LGALS2, LGALS7B, LGALS9B, LGALS9C, LGI1, LGI4, LGR5, LGR6, LHFPL7, LHX1, LHX3, LHX5, LIFR, LILRB5, LIMS2, LIN28A, LIN28B, LIPF, LMO3, LMOD1, LMTK3, LMX1A, LOC102723475, LONRF2, LPAR1, LPO, LRAT, LRCH2, LRP2, LRP8, LRRC19, LRRC36, LRRC3B, LRRC43, LRRC8E, LRRC9, LRRN2, LRRN4, LUZP2, LVRN, LY6D, LY6G6C, LY6G6D, LY6G6F, LY9, LYNX1, LYPD3, LYPD8, LYVE1, LYZL4, LZTS3, MAB21L1, MAB21L2, MACC1, MADCAM1, MAGEA1, MAGEA10, MAGEA11, MAGEA12, MAGEA3, MAGEA4, MAGEA6, MAGEA9B, MAGEB17, MAGEB2, MAGEC1, MAGEC2, MAGEE2, MAK, MAL, MALL, MAMDC2, MAOB, MAP6, MAP7D2, MAPK15, MAPK4, MAPT, MAS1, MAS1L, MASP1, MAT1A, MATN3, MB, MCEMP1, MCIDAS, MDFI, MEGF11, MEIOSIN, MEP1A, MEP1B, METTL24, MEX3A, MFAP2, MFAP4, MFAP5, MGAM, MGAT4C, MIA2, MIOX, MLN, MLXIPL, MMP1, MMP10, MMP11, MMP13, MMP20, MMP27, MMP28, MMP3, MMP7, MMP8, MMRN1, MOBP, MOGAT2, MORN5, MPEG1, MPP2, MPP4, MPPED1, MPZ, MRGPRE, MRGPRF, MRLN, MROH6, MROH9, MS4A1, MS4A10, MS4A12, MS4A15, MS4A2, MS4A8, MSH5, MSLN, MSMB, MSRB3, MSX1, MSX2, MT1E, MT1F, MT1G, MT1H, MT1M, MT1X, MT2A, MT4, MTHFD1L, MUC15, MUC16, MUC21, MUC5AC, MUC6, MUC7, MUCL1, MUCL3, MUSK, MYADML2, MYBL2, MYBPC3, MYBPHL, MYCN, MYEOV, MYH11, MYH4, MYH6, MYL9, MYLK, MYO18B, MYOC, MYOCD, MYOM1, MYOT, MYPN, MYT1L, MZB1, NAA11, NAAA, NAALADL1, NACA2, NACAD, NANOS3, NAP1L2, NAT16, NAT8, NBEA, NCAM1, NCR2, NEB, NEBL, NECAB1, NECTIN4, NEFL, NEFM, NEGR1, NEK5, NEU4, NEUROD4, NEUROG2, NEXMIF, NEXN, NFE2L3, NGB, NHLH2, NIBAN1, NKD1, NKD2, NKPD1, NKX2-1, NKX2-3, NKX2-5, NKX2-8, NKX6-1, NKX6-3, NLGN1, NLRP7, NMU, NMUR2, NODAL, NOS1, NOTUM, NOVA1, NOX4, NPAS4, NPC1L1, NPFFR1, NPIPA3, NPSR1, NPTX1, NPTX2, NPW, NPY, NPY1R, NPY2R, NR1H4, NR3C2, NR5A1, NR5A2, NRAP, NRG2, NRSN1, NRXN1, NSG2, NT5DC4, NTF4, NTMT2, NTN1, NTNG1, NUGGC, NUPR2, NWD2, NXF3, NXPE1, NXPE4, NXPH1, NXPH4, OBP2A, OBP2B, ODAM, OGN, OLFM3, OLR1, OMD, ONECUT2, ONECUT3, OR10A2, OR10A5, OR13H1, OR1J1, OR1J4, OR1N2, OR2D2, OR2T10, OR5M11, ORC6, ORM1, ORM2, OSM, OSR1, OTOG, OTOP2, OTOP3, OTX1, OTX2, OXTR, P2RX1, P2RX2, P2RY1, P2RY12, P2RY14, P2RY4, PABPC1L, PADI1, PADI2, PADI3, PAEP, PAGE1, PAGE2, PAH, PALD1, PALM2AKAP2, PALM3, PAPPA2, PAX2, PAX3, PAX7, PAX9, PBLD, PBOV1, PCDH10, PCDH11Y, PCK1, PCOLCE2, PCP4L1, PCSK1, PCSK2, PCSK5, PCSK9, PDC, PDCD4, PDE2A, PDE6A, PDE7B, PDE9A, PDK4, PDLIM3, PDX1, PDZD4, PDZK1, PDZRN4, PEG3, PENK, PERM1, PGC, PGGHG, PGLYRP3, PGLYRP4, PGM5, PGR, PHF24, PHLDA1, PHLPP2, PHOX2A, PHOX2B, PI16, PIANP, PIK3C2G, PIRT, PIWIL1, PKHD1L1, PKIB, PKNOX2, PKP1, PLA2G2C, PLA2G2F, PLA2G3, PLA2G5, PLAAT2, PLAC1, PLAC8, PLAC9, PLAU, PLCD1, PLCE1, PLCL2, PLCXD3, PLD5, PLEKHG4, PLEKHN1, PLET1, PLIN4, PLK5, PLN, PLP1, PLPP4, PMAIP1, PMP2, PNCK, PNLIP, PNMA5, PNMT, PNOC, PNPLA3, POPDC1, POPDC2, POTEF, POU3F2, POU3F4, POU4F1, POU5F1B, POU5F2, POU6F2, PPBP, PPEF1, PPM1H, PPP1R12B, PPP1R14A, PPP1R17, PPP1R1A, PPP1R3C, PPP2R2C, PPY, PRAME, PRB1, PRB2, PRB4, PRDM12, PRDM13, PRELP, PRH2, PRIMA1, PRKCB, PRKCG, PRKG2, PRLHR, PROKR1, PRPH, PRR36, PRR7, PRR9, PRSS1, PRSS2, PRSS22, PRSS33, PRSS41, PRSS48, PRSS50, PRSS51, PRSS55, PRSS56, PSAPL1, PSAT1, PSD, PSG1, PSG11, PSG5, PSG6, PSG7, PSG9, PSORS1C2, PTCHD1, PTF1A, PTGDR2, PTGS1, PTK7, PTN, PTP4A3, PTPRH, PTPRZ1, PYDC1, PYGM, PYY, RAB9B, RAD51AP2, RAET1L, RALYL, RASD2, RASGEF1C, RASL10B, RASSF10, RBFOX3, RBM20, RBPMS2, RDH16, RDH5, RECQL4, REEP2, REG1A, REG3A, REG3G, REG4, RELL2, RELN, REN, REP15, RERG, RERGL, RFX8, RGMA, RGR, RGS16, RGS20, RGS21, RGS9, RHBG, RHCG, RHEX, RHPN1, RIC3, RIMS4, RIPPLY1, RIPPLY3, RND2, RNF112, RNF113B, RNF150, RNF152, RNF182, RNF183, RNF224, RNF225, RNF43, RNFT2, ROBO2, ROPN1, RP1, RP1L1, RPH3A, RPL10L, RPL22L1, RPTN, RSPO1, RSPO2, RSPO4, RTL1, RUNDC3B, RXRG, RYR3, S100A2, S100A7, S100B, S100G, S100P, SAA2, SAA2-SAA4, SAA4, SACK1A, SAGE1, SALL2, SALL3, SALL4, SAPCD1, SAPCD2, SAXO5, SBK2, SBSN, SBSPON, SCARA5, SCD, SCG2, SCG3, SCGB2A1, SCGB3A2, SCGN, SCIN, SCN11A, SCN2B, SCN3A, SCN4B, SCN7A, SCN9A, SCNN1B, SCNN1G, SCRG1, SCRT2, SCUBE1, SCUBE2, SDCBP2, SEC14L4, SEC14L5, SECTM1, SELENBP1, SELENOP, SEMA3E, SEMA6A, SEMA6D, SEMG1, SEMG2, SERPINA10, SERPINA4, SERPINA7, SERPINA9, SERPINB13, SERPINB2, SERPINB3, SERPINB4, SERPINB5, SERPINB7, SERPIND1, SERPINE1, SERTM1, SETBP1, SFRP1, SFRP4, SFRP5, SFTA2, SFTPB, SFTPC, SGCA, SGCG, SGK1, SH2D5, SH2D6, SH2D7, SH3TC2, SHH, SHISA2, SHISA3, SHISAL1, SHISAL2B, SHOC1, SHOX2, SHROOM4, SI, SIGLEC11, SIGLEC15, SIGLEC6, SIGLEC8, SIM2, SIX1, SIX2, SIX3, SIX4, SKA3, SLAMF9, SLC10A2, SLC11A1, SLC13A1, SLC13A2, SLC13A3, SLC13A5, SLC14A2, SLC15A1, SLC16A12, SLC16A9, SLC17A1, SLC17A4, SLC17A7, SLC17A8, SLC17A9, SLC18A3, SLC22A11, SLC22A12, SLC22A3, SLC22A31, SLC23A1, SLC25A34, SLC26A2, SLC26A3, SLC26A9, SLC27A6, SLC28A1, SLC28A3, SLC2A2, SLC2A4, SLC30A10, SLC30A8, SLC35D3, SLC35F1, SLC36A1, SLC38A3, SLC38A5, SLC38A8, SLC39A10, SLC4A10, SLC4A11, SLC4A4, SLC51A, SLC51B, SLC52A1, SLC5A11, SLC5A12, SLC5A7, SLC60A1, SLC6A14, SLC6A19, SLC6A20, SLC6A3, SLC6A6, SLC7A11, SLC7A14, SLC7A5, SLC7A9, SLC8A2, SLC9A2, SLC9A3, SLC9A9, SLCO1A2, SLCO1B1, SLCO1B3, SLCO2A1, SLCO4A1, SLCO4C1, SLIT3, SLITRK2, SLITRK3, SLURP1, SMC1B, SMCO2, SMIM28, SMKR1, SMOX, SMPDL3A, SMPX, SMYD1, SNAP25, SNAP91, SNTB1, SNTG2, SOHLH1, SORBS1, SORCS1, SORCS3, SOX1, SOX14, SOX21, SP5, SP8, SP9, SPACA3, SPAG17, SPARCL1, SPATA12, SPATA21, SPDYC, SPEG, SPHKAP, SPIB, SPIN2A, SPINK2, SPINT4, SPOCD1, SPOCK3, SPP1, SPRR1A, SPRR1B, SPRR2A, SPRR2D, SPRR2E, SPRR2F, SPRR2G, SPRR3, SPTBN2, SPTBN5, SPX, SPZ1, SRMS, SRPX, SRPX2, SST, SSTR2, SSTR3, SSTR5, SSX1, ST6GALNAC6, ST8SIA3, STAB2, STAP1, STC1, STC2, STK31, STMN2, STMN4, STOX2, STPG4, STRA6, STRIP2, STUM, SUGCT, SULT1A1, SULT1A2, SULT1B1, SULT1C2, SULT1C3, SULT2A1, SULT2B1, SVOPL, SYNDIG1L, SYNGR1, SYNGR4, SYNM, SYNPO2, SYT10, SYT4, SYT8, SYT9, TAAR1, TACR2, TACSTD2, TAFA4, TAGLN, TAGLN3, TAS2R13, TAS2R19, TAS2R3, TAS2R30, TAS2R38, TAS2R43, TAS2R46, TAS2R50, TAT, TBPL2, TBR1, TBX15, TBX20, TBX4, TBX5, TCEAL2, TCEAL5, TCEAL6, TCEAL7, TCF21, TCF24, TCHH, TCL1A, TCN1, TCP11, TEAD4, TENT5B, TESC, TEX11, TEX19, TFAP2A, TFF2, TFR2, TG, TGFBI, TGM6, TH, THBS2, THRB, TIMP1, TINCR, TKTL1, TLL1, TLR10, TLR3, TLX1, TLX3, TM4SF19, TM6SF2, TMCC3, TMCO2, TMEFF2, TMEM100, TMEM130, TMEM132A, TMEM151B, TMEM171, TMEM179, TMEM196, TMEM213, TMEM220, TMEM236, TMEM253, TMEM255A, TMEM270, TMEM35A, TMEM37, TMEM40, TMEM59L, TMEM72, TMEM74, TMEM74B, TMEM82, TMIGD1, TMIGD3, TMOD1, TMPRSS11A, TMPRSS11D, TMPRSS11E, TMPRSS13, TMPRSS15, TMPRSS3, TMPRSS5, TMT1A, TNFRSF11B, TNFRSF12A, TNFRSF13B, TNFRSF17, TNFSF9, TNNI3, TNNT1, TNNT2, TNNT3, TNS1, TNS4, TNXB, TP53INP2, TP73, TPH1, TPM2, TPSG1, TRANK1, TREH, TREM1, TREML4, TRHDE, TRIB3, TRIM29, TRIM40, TRIM54, TRIM7, TRIM71, TRIM72, TRIM9, TRIP13, TRPC5, TRPC7, TRPM1, TRPM6, TRPV3, TRPV6, TSPAN1, TSPAN7, TSPEAR, TSPYL6, TTC16, TTC29, TTLL6, TUBA3C, TUBAL3, TUBB4A, TYR, UBE2C, UCN, UCN2, UGP2, UGT1A1, UGT1A10, UGT1A3, UGT1A4, UGT1A5, UGT1A8, UGT1A9, UGT2A3, UGT2B15, UGT2B17, UGT2B4, ULBP1, ULBP2, ULBP3, UNC5A, UNC5C, UNC5D, UNC93A, UNCX, UPK1A, UPK2, UROC1, USP2, USP26, VAT1L, VAX1, VEGFD, VENTX, VGF, VGLL1, VIP, VIT, VPREB3, VSIG2, VSNL1, VSTM2A, VTCN1, VWA2, VWC2, VXN, WDR17, WDR72, WDR97, WFDC10A, WFDC10B, WFDC8, WIF1, WNT11, WNT2, WNT3, WNT3A, WNT7A, WNT7B, WNT8B, WSCD1, WSCD2, WT1, XAGE2, XDH, XIRP1, XKR4, XKR7, XKRX, XPNPEP2, XRCC2, ZAN, ZBTB16, ZBTB7C, ZC3HAV1L, ZDHHC22, ZG16, ZIC2, ZIC5, ZMAT4, ZNF229, ZNF280A, ZNF460, ZNF469, ZNF479, ZNF536, ZNF556, ZNF575, ZNF676, ZNF695, ZNF716, ZNF728, ZNF750, ZNF835

Column: peerj-07-7602-s002.xlsx-Sheet1-Unnamed_7
Caption: Finally, 98 circRNAs were identified, of which 49 were up-regulated and 49 were down-regulated (**File S2**)  Differentially expressed circRNAs in the CRC  Click here for additional data file
Genes (91): ADAMTS6, ANKLE2, ARHGAP44, ATOSA, ATP8B4, ATP9A, BMAL2, CCNB1, CDC25C, CEP72, CLIP2, CSRP1, DMD, DOCK1, E2F1, EDIL3, ENC1, EVC2, EYA3, FAM135A, FCGBP, FGFR2, FUT8, HAGH, HERC2, HHAT, HTR4, IARS1, IFI30, ITGA7, ITGAX, KAT8, KCNQ1, LAX1, LIFR, LPAR1, MIER2, MMP12, MROH1, MTA1, MTHFD1L, MYH11, MYO7B, MYOCD, NAV2, NEK4, NEK6, NOP58, NOX1, NOX4, NRXN3, NXPE4, OSBPL2, PCNX2, PHF20, PIEZO1, PKN1, PLXNB1, PPA1, PPP1R3E, PSEN2, PUS7, RACGAP1, RANBP17, RBM4, RELB, RERE, RIMS1, RPS5, RUNX1, SCAF8, SDHA, SLC22A3, SLC4A4, SLCO4A1, SORBS1, ST6GALNAC6, STIL, SUCO, SVIL, TFAP4, TIMM9, TPM1, TPRA1, TRPM6, TSLIG1, UNC13B, UPF2, YEATS2, ZFPM2, ZNF608

Column: peerj-07-7602-s002.xlsx-Sheet2-PIEZO1
Caption: Finally, 98 circRNAs were identified, of which 49 were up-regulated and 49 were down-regulated (**File S2**)  Differentially expressed circRNAs in the CRC  Click here for additional data file
Genes (90): ADAMTS6, ANKLE2, ARHGAP44, ATOSA, ATP8B4, ATP9A, BMAL2, CCNB1, CDC25C, CEP72, CLIP2, CSRP1, DMD, DOCK1, E2F1, EDIL3, ENC1, EVC2, EYA3, FAM135A, FCGBP, FGFR2, FUT8, HAGH, HERC2, HHAT, HTR4, IARS1, IFI30, ITGA7, ITGAX, KAT8, KCNQ1, LAX1, LIFR, LPAR1, MIER2, MMP12, MROH1, MTA1, MTHFD1L, MYH11, MYO7B, MYOCD, NAV2, NEK4, NEK6, NOP58, NOX1, NOX4, NRXN3, NXPE4, OSBPL2, PCNX2, PHF20, PKN1, PLXNB1, PPA1, PPP1R3E, PSEN2, PUS7, RACGAP1, RANBP17, RBM4, RELB, RERE, RIMS1, RPS5, RUNX1, SCAF8, SDHA, SLC22A3, SLC4A4, SLCO4A1, SORBS1, ST6GALNAC6, STIL, SUCO, SVIL, TFAP4, TIMM9, TPM1, TPRA1, TRPM6, TSLIG1, UNC13B, UPF2, YEATS2, ZFPM2, ZNF608
